Paper: PMC12711563
Source: Rummagene, which extracts columns of genes from supplementary tables. Genes are given as human symbols even where the study used another organism, and not in the table's order.

Column: 41564_2025_2090_MOESM3_ESM.xlsx-Supplementary_Table_4-DEGs_in_Day_2_BLT-L_over_Control_above_-Log10P_20
Genes (29): BST2, IFIH1, DRAP1, USP18, IFIT1, EIF2AK2, MX2, IFI35, IFI44L, CMPK2, RSAD2, OASL, PLSCR1, ISG15, MX1, OAS2, HERC5, PARP9, OAS1, IFIT5, DDX60L, IFIT3, IFIT2, IFI44, HERC6, RIGI, SAMD9, IFITM1, TRIM21

Column: 41564_2025_2090_MOESM3_ESM.xlsx-Supplementary_Table_5-Gene_Name; 41564_2025_2090_MOESM3_ESM.xlsx-Supplementary_Table_5-Gene_ID
Genes (36): IFIT2, IFNA6, IFNA14, TNF, IFNA4, CXCL11, IFNA21, OAS1, CXCL9, IFNA7, IFNA5, OAS3, IFIT3, CXCL2, IL17C, CCL7, IFNB1, IFNA10, IL6, IFNA16, CCL5, ISG15, OASL, IFNA8, MX2, IFNA2, MX1, CXCL8, IFNA13, CCL8, IL27, IFITM1, CXCL10, IFNA1, IFNA17, CXCL3
